Source: Rummagene, which extracts columns of genes from supplementary tables. Genes are given as human symbols even where the study used another organism, and not in the table's order.

Genes (8): DACT1, CCN3, EML1, RBPMS2, MMP23B, APOD, TUBB6, TAC1
Column: fimmu-13-860041.nxml--id; Table_1.xlsx-S7_MultiCox-Table-S7_Multivariate_Cox_regression_model
Caption: In total, 8 candidate predictive genes were identified ( Figures 5A, B ; **Table 1**)  Information of 8 m6A-related hypoxia pathway genesAPODCCN3DACT1EML1MMP23BRBPMS2TAC1TUBB6

Genes (70): B3GAT1, ALKBH2, ACTA2, ACTN4, CCR2, CX3CR1, CD8A, ACSS1, CREB5, ASGR2, AXL, BLM, ACADM, FOXP3, ACAP1, F13A1, AIM2, IL17A, BTN3A2, COL3A1, CAMK4, CEBPG, IFNG, GIPR, BCL10, ACP5, HSPA1B, FOXF1, CCL3L1, ADAMTS3, CBX6, FYN, ATM, CD247, DNA2, PARP2, AICDA, CD22, ASB2, ADORA2B, ABCD1, ADAM17, CCNH, ADAR, APOD, ANXA1, ABHD3, ABAT, CYP27A1, MT-ND1, ANXA3, KCNJ13, CD70, EXO1, CLDN3, AIF1, IL13RA2, C3, AKT3, ADRM1, CD274, CD74, B2M, ABL1, BTN2A2, ADAM8, ADAM28, FABP5, CHGA, A2M
Column: Table_1.xlsx-S2_Gene_sets-Unnamed_1
Caption: m6A-related hypoxia signature could be used to screen immunotherapy-sensitive patients. Details are provided in **Supplementary Table S1**  Click here for additional data file

Genes (76): CD6, SMCO4, ACTG2, SERPINE2, BTN3A3, CCNA2, AHCYL1, CCL1, BCL10, CDA, CD72, ITGB8, ADGRE1, AQP9, ANAPC1, CASP3, BIRC3, CLEC2A, CCL3, CFP, DDX55, CD36, CPLX2, C1QC, CYBB, CCL19, ADAM12, DAB2, CCL2, FCER1A, CDK5R1, AXL, C3, CDK7, CCL5, MT-ND2, CD101, CSRP2, PARP3, CTLA4, APOL3, FEN1, CD180, CLDN7, CD274, FAP, LIG1, ALKBH3, AHSA1, C3AR1, ACVR1B, CALR, CD14, GATA6, F11R, CD55, ADORA2B, CXCL10, HLA-DQB2, UCHL1, CAMK2A, COL1A2, IL17RA, CCND1, B2M, AHNAK, CD86, BRCA2, CPA3, CD28, TBX21, AICDA, ACSS2, HSPA1A, HLA-A, HAVCR2
Column: Table_1.xlsx-S2_Gene_sets-Unnamed_2
Caption: m6A-related hypoxia signature could be used to screen immunotherapy-sensitive patients. Details are provided in **Supplementary Table S1**  Click here for additional data file

Genes (73): APEX1, BTN3A2, DDX17, PDCD1, ADH1A, CD36, CHGA, CX3CR1, ANAPC10, BATF2, CXCL9, HLA-B, CX3CL1, CD74, C2CD4A, ARHGAP10, HAVCR2, ASGR1, CASQ1, CCR4, CCNE1, CCL17, CDKN3, CAMK2B, DYRK2, CADM1, ALDH1A2, LIG1, BRIP1, HMGB1, CLDN4, CMA1, COL1A1, ADCY9, CETN2, EME1, LRRC32, CD109, CLEC5A, CCL5, CANX, CT45A1, CD79B, CCR2, POLD3, SEMA4D, CAPG, ALCAM, CHST15, DAPK1, C1GALT1C1, AGER, NR4A2, CORO1A, GATA3, CCL14, IRAG2, C5orf15, LOXL2, NIBAN3, GATA2, MT-ND3, GAL, CHID1, CD3D, BST2, ADAM8, LYZ, ADAM12, SOX9, ACVRL1, CD2, MLH1
Column: Table_1.xlsx-S2_Gene_sets-Unnamed_3
Caption: m6A-related hypoxia signature could be used to screen immunotherapy-sensitive patients. Details are provided in **Supplementary Table S1**  Click here for additional data file

Genes (76): MLH3, HLA-DRB1, CCL23, AQP3, GZMA, DPT, ADAM19, FOXJ1, MAGEA4, TWIST1, BLK, LAG3, CPLX2, CCL20, C2CD4B, AGT, CAMK2D, CCL1, CDHR1, CD80, KIT, CLCN5, ANAPC11, CCR2, CD1D, CUEDC2, CD86, CUL4A, F13A1, CD300E, FOSB, ALDH3A2, MRE11, ANXA1, CTSG, CDH1, GZMB, BCL6, AHCYL2, CD74, ATP10D, BST2, MCM2, CTSK, IRF1, ROR2, ADH1B, CD46, IKZF2, C1orf54, FCRL1, RPL37A, S100A12, DENND1B, CDKN1A, IDO1, CCL3L3, HIGD1A, CDH2, CNPY3, CD4, CYP19A1, DLC1, CCT6B, FCER1G, FOXQ1, MT-ND4, CD3E, FOXP3, FFAR2, RGS1, HLA-C, BAK1, LBP, PARP1, APEX2
Column: Table_1.xlsx-S2_Gene_sets-Unnamed_4
Caption: m6A-related hypoxia signature could be used to screen immunotherapy-sensitive patients. Details are provided in **Supplementary Table S1**  Click here for additional data file

Genes (76): CBL, PENK, CD37, ESPNL, HLX, TAP1, LAT, FCER1G, CCR7, GBP5, CDKN2A, NOTCH3, STAT1, C1S, CXCR4, DCAF12, AGTR1, ENPP1, GZMB, C3AR1, CNPY4, CD19, ALDH9A1, MCM3, F2RL1, ANAPC13, THBS2, MAGEA3, CARD8, UPK3A, RRP12, TAGLN, EGR2, ITGA4, BATF, CD200, PARP4, VIM, ITGB2, KIR3DL1, CCL4, MUS81, MSH2, CNN1, HLA-DRB5, ARHGAP15, CA2, PGGHG, CD55, APLF, CD74, APOBEC3A, CD44, CUL4B, ADH1C, HLA-DQB1, VEGFA, CD3G, FOXP3, PRKCE, DARS1, ALCAM, DLG1, IL33, ZEB1, CCL26, IDH3A, FCRL3, CX3CR1, TNFAIP3, DNAJC12, CD207, GPRC5B, PDCD1, MT-ND4L, CRTAM
Column: Table_1.xlsx-S2_Gene_sets-Unnamed_5
Caption: m6A-related hypoxia signature could be used to screen immunotherapy-sensitive patients. Details are provided in **Supplementary Table S1**  Click here for additional data file

Genes (77): E2F3, CASP5, COL4A1, PDCD1LG2, ADM, TWIST2, FCER1A, GPR183, CCR5, CASP1, ANAPC2, JAM3, CCL5, CD4, CCL7, C3, CIITA, GPR83, DDB1, TBC1D22A, TWIST1, DOCK9, ATM, CPM, FCGR2A, LPAR4, BCL10, CD3D, IL12B, GPSM3, COL6A3, MCM4, HLA-DQA1, CD83, CD1A, ACTG1, DYNLL1, TAP2, GAS6, IDO1, CNR1, MT-ND5, MS4A1, FCGR3B, FCER1G, CD302, LAT2, ADH4, KLRC2, CD80, BMI1, DRC2, HAVCR2, DUSP6, L1CAM, CSF2RA, CREB1, FCRL5, CAMK2N1, IL4R, ZEB2, FDCSP, MSH3, AKR7A3, SBNO2, GZMA, ALOX15, NBN, FEN1, IL3RA, CD8A, DOCK2, MIF, IFNG, CD300LB, B3GALNT1, CCL18
Column: Table_1.xlsx-S2_Gene_sets-Unnamed_6
Caption: m6A-related hypoxia signature could be used to screen immunotherapy-sensitive patients. Details are provided in **Supplementary Table S1**  Click here for additional data file

Genes (75): CREB3L3, LIPA, SYK, WLS, CD160, AMT, HLA-DQB1, MSH6, MMP25, CD3E, LYN, SMUG1, FCRLA, FFAR2, TIGIT, GPRC5C, MAGED1, ATR, GATM, FBXW7, IL17A, CD84, IL10, BZW2, GZMB, WNT5A, MT-ND6, CRTC2, CD8B, ZEB1, ADH5, ANGPTL4, CASP8, FCRL4, GNAI1, CCN2, POLD1, CD86, XAGE1B, CTSZ, ATP5F1B, FCGR2B, TNFRSF17, IL12RB1, CD209, FCER1G, KLRD1, BBS12, GPR137B, FGF7, HSPD1, CCR1, IL6, EXOSC9, PRF1, ANXA5, DDB2, CEACAM3, FCGR1A, CD53, CRTAM, ICOS, CSK, CCNB1, DUSP1, FCN1, NR4A3, WNT10B, MCM5, LBP, C1S, BCL3, ANAPC4, CCL1, CNR1
Column: Table_1.xlsx-S2_Gene_sets-Unnamed_7
Caption: m6A-related hypoxia signature could be used to screen immunotherapy-sensitive patients. Details are provided in **Supplementary Table S1**  Click here for additional data file

Genes (70): IL23A, MYC, CRTC3, CD3G, BCL6, CXCL1, CTSC, FKBP4, FTL, SPP1, IL31RA, IGFBP3, IL17C, NDRG1, GATA2, CTPS1, KLRF2, FCGR3A, CTLA4, CD55, NUCB2, NDUFS1, MILR1, CD14, HAL, TBX21, EZH2, PCNA, ST3GAL6, NLRP3, CCL11, LRP1, NR4A3, ACOD1, CIITA, ZEB2, FFAR3, TICAM1, FGF2, IL4, MDM2, HLA-DPA1, CD33, SEMA7A, ATP6V1B2, PLAGL1, ANAPC5, NEIL2, ATRIP, POLD2, CD63, CCL13, CNR2, CCR7, GRIN1, F12, CCRL2, ARL1, ATP5MG, BST1, HDAC9, LAMP3, ADH6, GZMH, COL5A1, ERCC1, IL17B, PPBP, MCM6, DGKA
Column: Table_1.xlsx-S2_Gene_sets-Unnamed_8
Caption: m6A-related hypoxia signature could be used to screen immunotherapy-sensitive patients. Details are provided in **Supplementary Table S1**  Click here for additional data file

Genes (68): ATP6V1A, CFL1, TAP1, CYTH1, PALLD, FZD5, LYST, LTA, IFIT3, HDGFL2, ADH7, SPON2, GRB2, HSPA6, GBP1, HLA-E, FCER1A, LGALS9, GPR18, LRRC42, INKA2, TLR3, POLD3, RUNX2, CD69, BMP2, EIF1, C3, DEPDC5, FERMT3, RFLNB, PMS2, NOD2, S100A8, GLUD1, ANAPC7, BLM, APEX2, NDUFS2, GNG7, HAVCR2, PRF1, DUSP2, IL4, BTK, NRP2, RB1, CCL13, CFLAR, OFD1, ATIC, IL23R, MCM7, ERCC2, MRGPRX2, CD47, COL4A1, GXYLT2, CSF2, HLA-DPB1, CTSH, IL17F, CD36, HLA-DQA1, CREB1, CD151, GDE1, CD80
Column: Table_1.xlsx-S2_Gene_sets-Unnamed_9
Caption: m6A-related hypoxia signature could be used to screen immunotherapy-sensitive patients. Details are provided in **Supplementary Table S1**  Click here for additional data file

Genes (71): PCNA, POLD4, KRT86, IL17RA, HVCN1, IL17RC, DAZAP2, ITGA9, DENND1B, MICA, FCER1G, ATM, ATP5F1A, POLL, ADPGK, MICAL3, SFRP2, GALNT18, IFIT1B, PORCN, TYROBP, CDK5, NDUFS3, MARCO, HLA-DRA, FFAR2, SLC16A3, FSTL3, GATA3, ESCO2, POLD1, BTLA, PDE6C, GBP2, IL27RA, SORL1, HMGB1, CTSB, GNLY, CD8A, CCL14, CMKLR1, TP53, KLRC1, EIF4A1, CD74, ERCC3, BCL2L1, DAXX, IL34, GM2A, LYN, LCN2, CD38, S100A9, HLA-DQA1, OSBPL1A, DGKZ, BRCA1, PRKCZ, TLR4, OGT, CEBPA, TNF, CYLD, NR4A3, CD47, KIT, GPSM3, IRGM, NT5E
Column: Table_1.xlsx-S2_Gene_sets-Unnamed_10
Caption: m6A-related hypoxia signature could be used to screen immunotherapy-sensitive patients. Details are provided in **Supplementary Table S1**  Click here for additional data file

Genes (69): CTBS, SOX5, CD48, C1QB, HMGB1, CCL15, CETN3, CXCL9, NLRP10, RNASE3, RARA, DGKH, FUT4, JUN, CD44, CTSL, IL10RB, PIK3CD, FFAR2, PDE4B, CMPK2, ELMO2, ZAP70, GUSB, ATR, NDUFS4, ERCC4, SELE, IL10, HLA-DRB1, HLA-DQA2, MLST8, BRCA2, GBP4, RUBCN, KIT, BTN3A1, IL17RE, DAPP1, CAPZA1, IL18BP, MRGPRX3, FOSB, HSPB1, MMP12, COL6A1, TNFAIP3, PSMC4, CXCL10, MAK, PKD2L2, AKR1A1, GPRC5B, DLG1, RAD50, SPIB, PDIA4, NCOA4, ETS1, FPR1, POLD2, MICB, MR1, TGFB1, ADA2, IL17RC, MAOA, WNT5A, POLA1
Column: Table_1.xlsx-S2_Gene_sets-Unnamed_11
Caption: m6A-related hypoxia signature could be used to screen immunotherapy-sensitive patients. Details are provided in **Supplementary Table S1**  Click here for additional data file

Genes (65): UPP1, BUB1, RSAD2, RAMP1, CD52, GBP5, PHLDA1, RAD51, FHIP1A, CNP, RIPK2, PIK3CG, S100A4, NDUFS5, IL4R, LILRA5, TNFAIP3, PRDX1, CSE1L, EMP2, IL23A, DLL4, POLD3, MNDA, CCL16, ERCC5, FFAR3, RRM2, HLA-A, ALDH1A3, CD9, FPR2, SNURF, C1R, APEX1, CTSS, IL1RN, ICOS, RTP4, BTN3A2, RRAGD, NCF1, FCRL6, CXCR1, STAT5A, LEP, FYN, LAT, HLA-DRB1, IGFBP3, GPR65, NEFL, CXCL10, BRIP1, POLA2, NOD2, CCL5, KLRF1, HLA-DOB, ELMOD3, ICAM2, EXO1, CLEC10A, SERTAD2, STEEP1
Column: Table_1.xlsx-S2_Gene_sets-Unnamed_12
Caption: m6A-related hypoxia signature could be used to screen immunotherapy-sensitive patients. Details are provided in **Supplementary Table S1**  Click here for additional data file

Genes (62): COL9A3, RDX, ICOSLG, ENTPD5, NPTXR, ITGAL, MAPK14, STAB1, MRC1, FSCN1, ECM1, TNFSF4, BTN3A3, PLA2G4A, PDGFRL, PLA2G3, CCNH, SAMD3, CNTFR, FOXP3, CD53, IL1B, SPCS3, PXDC1, STEAP4, MALT1, POLD4, IL21R, NDUFS6, EXOC6, LAT2, NOL11, LGALS1, ERCC6, SIRT1, HLA-DRB3, FLT3LG, PTPN6, LIG1, FRAT2, GBP6, GLIPR1, SIGLEC8, IL32, BUB1B, HIVEP2, IL5RA, CCL18, STAT5B, SIRPA, HLA-A, ILDR1, CCL5, DPYD, CSF1, CLEC4A, RAD51B, GEMIN6, POLD1, ALDH1B1, VCAN, SLC11A1
Column: Table_1.xlsx-S2_Gene_sets-Unnamed_13
Caption: m6A-related hypoxia signature could be used to screen immunotherapy-sensitive patients. Details are provided in **Supplementary Table S1**  Click here for additional data file

Genes (62): MGAM, TMED2, IL6, MARCKSL1, XCL1, HLA-B, CXCL10, RAB27B, LONRF3, NDUFS7, ITGAM, KIR2DS1, SLC6A4, CCL2, GPR27, PTGS1, HLA-DRB5, IL2, LIG3, NTRK1, RAB27A, MEFV, RRAGD, CCL26, MS4A6A, PNOC, HIPK2, SLAMF1, CSF1R, GSS, RASGRP1, IARS1, SOCS5, FCGR3B, GNLY, P2RY14, RAD51C, LAMP2, GBP7, UBE2C, ERCC8, MAP3K7, METTL21A, BTNL8, P2RY10, BUB3, CDK7, CCL3L3, CRLF2, GZMM, ALDH2, RFC1, MXRA5, CCNA1, CD59, TLR9, MAPK7, SEMA7A, POLD2, LBP, GATA3, ERBB3
Column: Table_1.xlsx-S2_Gene_sets-Unnamed_14
Caption: m6A-related hypoxia signature could be used to screen immunotherapy-sensitive patients. Details are provided in **Supplementary Table S1**  Click here for additional data file

Genes (59): MMP3, C5AR2, CSF1, RFC2, GPT2, FCGR3A, KLHL7, MIF, SH2D6, ALDH3A1, MBP, TACSTD2, NOD2, ITK, SP100, GNL1, C1QA, CETN2, RAET1E, CCNA1, MPG, RARA, CEACAM8, LILRB5, IFITM2, TOGARAM2, S100A13, BTNL8, MACC1, ENG, IL6ST, NDUFS8, POLD3, PARVG, CBLB, SLC11A1, GTF2H1, FCRL2, PTGS2, KIR2DS2, XCL1, CCL23, SH3PXD2A, RBMS3, F11R, CD6, DACH1, HLA-C, CXCL11, LCK, PELO, ID1, CTSS, PTPRJ, RAD51D, LYN, HAPLN3, HLA-A, REPS1
Column: Table_1.xlsx-S2_Gene_sets-Unnamed_15
Caption: m6A-related hypoxia signature could be used to screen immunotherapy-sensitive patients. Details are provided in **Supplementary Table S1**  Click here for additional data file

Genes (58): C1QB, PLEK, RNF125, NLRP3, TLR2, HLA-DMB, FCAR, NOS2, GZMA, KLRG1, MMP15, CLIC2, CCNA2, ISLR, CD68, PDCD1, KIF11, EGR3, PARM1, HLA-DMA, BEX3, BTG2, GTF2H2, IL1R2, SYNM, TXNIP, CHAF1A, RNASE2, CSF2, CXCR2, RFC3, KLKB1, SERPINB9, POLD4, RAD52, TNIP2, IFI44, VPS37B, ITGB1, RAET1G, BACH2, TAGLN, KIR2DS5, NDUFV1, DAPK2, LCK, KRT80, DDX60, INPP5F, HLA-B, ICAM1, RNF128, CCL24, SCG2, ALDH3A2, MUTYH, PSAP, MILR1
Column: Table_1.xlsx-S2_Gene_sets-Unnamed_16
Caption: m6A-related hypoxia signature could be used to screen immunotherapy-sensitive patients. Details are provided in **Supplementary Table S1**  Click here for additional data file

Genes (59): CYRIA, PDCD1LG2, CSF2RA, TNFRSF10C, ENTPD1, HLA-C, LAMC1, IL31RA, MS4A2, C1QBP, NPY5R, CHEK1, RFC4, HLA-DMB, TMPRSS3, NR4A3, RAB38, PILRA, RAD54B, TF, ALDH3B1, NDUFV2, PIK3CA, SIGLEC1, ADGRE3, CTHRC1, CCL26, PLXNC1, PRSS23, GZMH, CR2, CAVIN2, DPP4, ABCA1, SRA1, RAET1L, CD7, CCNB1, KNTC1, PNPLA6, CORO2A, DCN, PER1, ITGB2, COX7A2L, DHX58, SNAP23, IGF1, HSPA4, TREM1, HLA-DPA1, GTF2H3, STAP1, CD1E, TGFBI, POLE, NTHL1, PTGER2, MRGPRX2
Column: Table_1.xlsx-S2_Gene_sets-Unnamed_17
Caption: m6A-related hypoxia signature could be used to screen immunotherapy-sensitive patients. Details are provided in **Supplementary Table S1**  Click here for additional data file

Genes (54): KLF5, HLA-DPB1, PTPN6, HLA-DOA, SLAMF7, NUF2, TMBIM6, LCORL, LRRC32, RFC5, PTGES2, EIF2AK2, OSM, FASLG, CCL3, IL4, CCL3L3, OGG1, AKAP12, TNFRSF11A, GATA3, BASP1, TNS1, PIK3R1, CHEK2, PRKCZ, RAD54L, TAGAP, ABCB1, ITM2C, ARHGAP20, ZC3H12A, PLAU, ALDH3B2, TCL1A, HLA-DPA1, CSF2RB, TNFRSF6B, CD96, SPON2, SIGLEC14, CREB3L4, NR4A3, C1QC, GTF2H4, PTGIR, DSEL, COL5A2, NDUFV3, CCNB2, ITGA2B, POLE2, HSPB6, GZMK
Column: Table_1.xlsx-S2_Gene_sets-Unnamed_18
Caption: m6A-related hypoxia signature could be used to screen immunotherapy-sensitive patients. Details are provided in **Supplementary Table S1**  Click here for additional data file

Genes (49): TUBB, IFI16, PI4K2A, SIGLEC6, CSF1, TPM1, SPATA20, PCNA, GABARAP, AKNA, PQBP1, ALDH7A1, ZCCHC2, POLE3, CFHR3, ADAMTS12, C1R, JAG1, HLA-DOB, S100A8, RPA1, WWTR1, CYBB, ISM2, HLA-DPB1, IL2RB, CCL3L1, CD83, IGSF6, PTPN11, LSP1, TREM1, CSF3R, BIRC5, CALCRL, CRISPLD2, GTF2H5, LMNB1, CLK2, FCGR1A, TOX4, PRC1, ST8SIA4, ELF1, OSMR, RSAD2, NDUFA1, CCNB3, MC5R
Column: Table_1.xlsx-S2_Gene_sets-Unnamed_19
Caption: m6A-related hypoxia signature could be used to screen immunotherapy-sensitive patients. Details are provided in **Supplementary Table S1**  Click here for additional data file

Genes (46): ARHGAP25, LY96, TRA, POLE4, STAB1, HLA-DPA1, ALDH9A1, SLC18A2, C1RL, S100A9, CCL3L3, GPX1, MICA, SPOCK1, CSNK2A2, NDUFA2, ADSS1, PIK3CG, LIG1, CXCL1, LCK, KDM5D, PSAT1, POLE3, CHRM3, TREML1, HK3, EPSTI1, DCLRE1C, SASH3, LIME1, CCND1, TEX264, ITIH2, TUBB4B, CDC25C, ANK1, TAL1, NDUFB9, PIK3CD, CRH, FN1, RPA2, HLA-DQA1, UBA52, USP18
Column: Table_1.xlsx-S2_Gene_sets-Unnamed_20
Caption: m6A-related hypoxia signature could be used to screen immunotherapy-sensitive patients. Details are provided in **Supplementary Table S1**  Click here for additional data file

Genes (45): CXCL10, FSTL1, MPL, PKM, POLB, MVB12A, TRB, KDM4C, MPZL1, CSTA, TFEC, NDUFA3, CCL4, IKZF4, CCL21, NCAM1, MICA, IRF4, CCND2, KRT23, VNN1, IKZF1, RHOA, SEMA7A, DHX58, RGS1, MNAT1, AMPD2, PIK3CG, CDC7, HLA-DPB1, RPA3, ULBP1, ANKRD22, PRIM1, HLA-DQA2, CXCL14, RGS18, KRT18, C1S, DDB1, ALDOA, PLA2G4A, LTK, CLEC7A
Column: Table_1.xlsx-S2_Gene_sets-Unnamed_21
Caption: m6A-related hypoxia signature could be used to screen immunotherapy-sensitive patients. Details are provided in **Supplementary Table S1**  Click here for additional data file

Genes (42): PROK2, KIR2DS4, CSTB, TENT5A, COXFA4, COL12A1, DDB2, COL23A1, TIPIN, CT45A5, ULBP2, NFKBIA, SFXN3, HLA-DRB1, ANKRD55, NKG7, CENPF, FABP1, PLA2G3, PCNA, FES, C2, RPA4, NCR2, SPON2, PRIM2, B3GALT2, CXCL11, MICB, SLC25A37, POLD1, RTKN2, CLTB, FUCA1, CD27, CCND3, HLA-DQA1, SPP1, MS4A6A, CCL4L2, PTGER3, ALDOB
Column: Table_1.xlsx-S2_Gene_sets-Unnamed_22
Caption: m6A-related hypoxia signature could be used to screen immunotherapy-sensitive patients. Details are provided in **Supplementary Table S1**  Click here for additional data file

Genes (43): ULBP3, C1orf162, COL4A4, CCL5, C3, CD38, RALB, CXCR6, FABP5, DUT, CAMTA1, TNC, ALDOC, NRP1, DHRS2, SAMSN1, PTGS2, KIRREL3, CTPS1, NPL, HLA-DRB3, TPK1, TRIM15, SETD7, PPBP, CCNE1, POLD1, CXCL13, TNFSF14, RFC1, POLD2, TYROBP, COXFA4L2, GBP3, TLR4, MYO1G, SSBP1, SIRPG, PIK3IP1, CMTR1, NEB, ADAMDEC1, HLA-DQA2
Column: Table_1.xlsx-S2_Gene_sets-Unnamed_23
Caption: m6A-related hypoxia signature could be used to screen immunotherapy-sensitive patients. Details are provided in **Supplementary Table S1**  Click here for additional data file

Genes (42): CTSD, GBP2, NDUFA5, TNFRSF14, PDCD1LG2, HLA-DRB5, AEBP1, FZD2, ENDOV, DHFR, SSBP1, DUSP26, PRKCE, C3AR1, SPANXB1, ZBP1, POLE, HLA-DQB1, COL5A3, FADD, SELL, RETNLB, TAC1, CLEC17A, RRAGD, UNC13D, SDCBP, CCL7, SMAD4, SIK1, BPGM, CCR9, PTRH2, POLD2, CCNE2, CXCL3, GLS2, RFC2, PON2, RAB27A, TREML4, UQCRB
Column: Table_1.xlsx-S2_Gene_sets-Unnamed_24
Caption: m6A-related hypoxia signature could be used to screen immunotherapy-sensitive patients. Details are provided in **Supplementary Table S1**  Click here for additional data file

Genes (41): NFATC2IP, POLD3, MFAP3L, CLEC9A, VAMP2, GRB2, PDCD6, ABI3, TRIB2, TIMM13, RFC3, VNN2, CCNH, CCL8, TOP3A, TNF, STX4, ERCC1, EVI5, ALOX15, DAB1, GASK1B, CXCL9, TRAT1, HLA-DRA, RNF141, C4A, NDUFA6, DCBLD2, POLE2, FST, PYCARD, DLAT, TNFSF4, CD40, GBP4, LUM, RAET1E, MGLL, USP9Y, HLA-F
Column: Table_1.xlsx-S2_Gene_sets-Unnamed_25
Caption: m6A-related hypoxia signature could be used to screen immunotherapy-sensitive patients. Details are provided in **Supplementary Table S1**  Click here for additional data file

Genes (39): HLA-DRB1, PTGDR2, TNFRSF11A, NEIL3, POLD4, RFTN1, ERCC2, MMP1, HLA-G, MINPP1, LST1, GATA2, NDUFA7, CCR2, HNMT, GMPR, WIPF1, SEC14L1, TOP3B, SFN, DLD, RFC4, XPO6, RAB33A, DNTT, TRADD, PRDX1, GSTA4, CCNB1, DLEU7, TRAF2, PYDC1, TGFBI, ZAP70, MICB, VAMP7, C4B, CDC14A, SAMD9L
Column: Table_1.xlsx-S2_Gene_sets-Unnamed_26
Caption: m6A-related hypoxia signature could be used to screen immunotherapy-sensitive patients. Details are provided in **Supplementary Table S1**  Click here for additional data file

Genes (36): XRCC2, CCR7, HERC6, RFC5, VIM, DOC2B, SERPINF1, PTPRC, HLA-DRB3, BCL2, CDC14B, POLE4, EBI3, CLEC4C, GMPR, C1QC, ENO1, SCIN, MOCOS, MSRB1, POLE, TNFSF11, ZCRB1, RAE1, KIR2DL1, IFT80, SFRP1, RPS24, SLC15A3, NDUFA8, ERCC3, HELLS, RASGRP1, TRAF6, C4BPA, SLAMF1
Column: Table_1.xlsx-S2_Gene_sets-Unnamed_27
Caption: m6A-related hypoxia signature could be used to screen immunotherapy-sensitive patients. Details are provided in **Supplementary Table S1**  Click here for additional data file

Genes (34): EMP1, S100A13, RPS7, NDUFA9, CDC5L, CD28, POLD4, TNFRSF8, XRCC6, POLE2, RTP4, RAET1E, TIMP2, HLA-DRB4, CCL18, ICAM1, PSMB9, RNASEH1, XRCC3, CDC16, FAS, TNFAIP2, KIR2DL3, HLA-C, ERCC4, ZP3, ENO2, C4BPB, SLC11A1, TRIM6, IL26, EMP3, HDC, CD4
Column: Table_1.xlsx-S2_Gene_sets-Unnamed_28
Caption: m6A-related hypoxia signature could be used to screen immunotherapy-sensitive patients. Details are provided in **Supplementary Table S1**  Click here for additional data file

Genes (31): ERCC5, GRB2, POLE3, IFI27, HLA-DRB5, CD47, RNASEH2A, ENO3, SIGLEC7, NME8, IL17RB, HAS2, WNT5A, UNG, SBNO2, NIBAN1, IFNG, KIR3DL1, FGF18, HEY1, JUN, CDC20, NDUFA10, IFI16, CD300LF, UBD, LAIR2, F12, C5, IGFBP5, RPS9
Column: Table_1.xlsx-S2_Gene_sets-Unnamed_29
Caption: m6A-related hypoxia signature could be used to screen immunotherapy-sensitive patients. Details are provided in **Supplementary Table S1**  Click here for additional data file

Genes (30): SLAMF1, CD6, CD200R1, DBNL, CTSS, ABTB1, FRMD4A, FUT5, HOXA1, SPARC, BCKDHB, SIGLEC9, XCL1, IFNGR1, RNASEH2B, ACTR3, C6, KIR3DL2, HAX1, DKK1, IFI30, NDUFAB1, ERCC6, HLA-E, XRCC1, FURIN, POLE4, FABP4, CDC23, FBP1
Column: Table_1.xlsx-S2_Gene_sets-Unnamed_30
Caption: m6A-related hypoxia signature could be used to screen immunotherapy-sensitive patients. Details are provided in **Supplementary Table S1**  Click here for additional data file

Genes (29): IL18R1, NEIL1, CHI3L1, IFI35, RNASEH2C, GAB3, IFNGR2, C7, CCL13, MAGEC2, ERCC8, CRYBB1, CMTM8, CCL4, CDK19, NDUFA11, NCR1, FBP2, CDC25A, RAD23A, HS2ST1, HLA-F, SNAP23, KLHL21, FZR1, FOLR2, TYRO3, HMOX1, RAB1A
Column: Table_1.xlsx-S2_Gene_sets-Unnamed_31
Caption: m6A-related hypoxia signature could be used to screen immunotherapy-sensitive patients. Details are provided in **Supplementary Table S1**  Click here for additional data file

Genes (27): GATM, CHST12, PHRF1, IRF1, S100A16, FOSL1, G6PC1, FAN1, CDC25B, PLAT, IFNAR1, POU6F1, MBD4, HS3ST1, HLA-G, STXBP2, RAD23B, SLA, HRH1, IFI44, NDUFA12, CLOCK, FAM81A, C8A, MAF, RPA1, QPRT
Column: Table_1.xlsx-S2_Gene_sets-Unnamed_32
Caption: m6A-related hypoxia signature could be used to screen immunotherapy-sensitive patients. Details are provided in **Supplementary Table S1**  Click here for additional data file

Genes (26): C8B, PAGE5, NDUFA13, HLA-DQA2, FANCA, CDR2L, SULF1, RBX1, CDC25C, PDE8A, BCL11B, IFI44L, IFNGR1, CNR1, TSLP, WNT5B, CYSLTR2, GFPT2, CLIC3, HSP90AA1, IGFBP5, STXBP3, G6PC2, IRF2, RLN3, RPA2
Column: Table_1.xlsx-S2_Gene_sets-Unnamed_33
Caption: m6A-related hypoxia signature could be used to screen immunotherapy-sensitive patients. Details are provided in **Supplementary Table S1**  Click here for additional data file

Genes (25): GREM1, SLC7A7, RPA3, HSP90AB1, RFC1, GPR25, SYK, DUOXA1, PRAME, CCR5, FANCB, IRF3, KANK2, C8G, SLC14A1, CDC26, IVNS1ABP, CDH3, IFNGR2, SIGLEC5, GALM, IFIH1, CCR6, NDUFB1, CREB3L3
Column: Table_1.xlsx-S2_Gene_sets-Unnamed_34
Caption: m6A-related hypoxia signature could be used to screen immunotherapy-sensitive patients. Details are provided in **Supplementary Table S1**  Click here for additional data file

Genes (25): LDB3, C9, NDUFB2, FANCC, SERPINB2, CDC27, BGN, CX3CL1, RGS16, MYL6B, KIR2DL2, ABCC4, SLAMF9, SPP1, KRT6B, RPA4, GAPDH, SLC14A1, IRF4, IL10RB, IFIT2, TICAM1, RFC2, GREM2, HSPA1A
Column: Table_1.xlsx-S2_Gene_sets-Unnamed_35
Caption: m6A-related hypoxia signature could be used to screen immunotherapy-sensitive patients. Details are provided in **Supplementary Table S1**  Click here for additional data file

Genes (23): FANCD2, LDLRAD4, TREM2, HSPA1B, RFC3, FAT1, SYT17, CUEDC1, IRF5, NAA16, LGMN, IL12RB1, HAVCR1, EDNRA, CADM1, IFIT3, CDC45, TLR3, SSBP1, NDUFB3, CLEC12A, DKK3, GAPDHS
Column: Table_1.xlsx-S2_Gene_sets-Unnamed_36
Caption: m6A-related hypoxia signature could be used to screen immunotherapy-sensitive patients. Details are provided in **Supplementary Table S1**  Click here for additional data file

Genes (20): COL8A1, DEDD2, PHLPP1, NDUFB4, TYROBP, FANCE, RFC4, ETS1, GCK, PPP1R14A, HSPA1L, UBASH3A, APOBEC3B, CDC6, CAMK4, MS4A7, IL13RA1, IFITM1, HSD11B1, IRF6
Column: Table_1.xlsx-S2_Gene_sets-Unnamed_37
Caption: m6A-related hypoxia signature could be used to screen immunotherapy-sensitive patients. Details are provided in **Supplementary Table S1**  Click here for additional data file

Genes (20): F12, HUNK, TIMP1, CDC7, ITGA2, CPEB1, PDGFC, FANCF, CD180, IL15RA, HSPA2, NDUFB5, YBX2, RFC5, GPI, IFITM2, CD1A, IRF7, VAMP2, ITGAE
Column: Table_1.xlsx-S2_Gene_sets-Unnamed_38
Caption: m6A-related hypoxia signature could be used to screen immunotherapy-sensitive patients. Details are provided in **Supplementary Table S1**  Click here for additional data file

Genes (21): IGF2, HSPA4, VAMP7, CDK1, CCR8, NDUFB6, CYP27B1, CCDC88A, IFITM3, PMEPA1, CTSS, GPT, RPA1, FANCG, IL17RA, FABP4, CD1B, OAS2, HK1, RARRES2, IRF8
Column: Table_1.xlsx-S2_Gene_sets-Unnamed_39
Caption: m6A-related hypoxia signature could be used to screen immunotherapy-sensitive patients. Details are provided in **Supplementary Table S1**  Click here for additional data file

Genes (21): TM4SF1, RCSD1, IL15, TMEM88, RPA2, IFNGR1, FCER1A, VAMP8, FANCL, ENTREP1, C11orf96, CD1C, HK2, IRF9, HSPA5, CCR2, EIF3M, NDUFB7, IL17RB, CDK2, CLEC1A
Column: Table_1.xlsx-S2_Gene_sets-Unnamed_40
Caption: m6A-related hypoxia signature could be used to screen immunotherapy-sensitive patients. Details are provided in **Supplementary Table S1**  Click here for additional data file

Genes (20): RYR1, JAK1, IL18R1, FBN1, FANCM, RASAL1, FCER1G, NDUFB8, IL4R, CD1E, ZAP70, RPA3, INSYN2B, MAGEA2, HK3, SLC9A7, THBD, HLA-DRB5, HSPA6, CDK4
Column: Table_1.xlsx-S2_Gene_sets-Unnamed_41
Caption: m6A-related hypoxia signature could be used to screen immunotherapy-sensitive patients. Details are provided in **Supplementary Table S1**  Click here for additional data file

Genes (19): SERPINA3, MYO1E, JAK2, CD209, IL1B, HKDC1, SAV1, PLD4, NDUFB9, PDPN, IL7, HSPA8, TMEM158, GTF2H1, SKI, RPA4, IPCEF1, FFAR2, CDK6
Column: Table_1.xlsx-S2_Gene_sets-Unnamed_42
Caption: m6A-related hypoxia signature could be used to screen immunotherapy-sensitive patients. Details are provided in **Supplementary Table S1**  Click here for additional data file

Genes (18): LDHA, SELE, BTG1, ZSCAN29, XPA, THY1, IFI30, IL1R1, VCAM1, GTF2H2, ZNF366, MOCOS, XAF1, FFAR3, CD244, IRF1, NDUFB10, CDK7
Column: Table_1.xlsx-S2_Gene_sets-Unnamed_43
Caption: m6A-related hypoxia signature could be used to screen immunotherapy-sensitive patients. Details are provided in **Supplementary Table S1**  Click here for additional data file

Genes (18): IL1R2, ADGRE1, NDUFB11, ANKRD12, IRF2, CD27, LDHAL6A, SYCP2L, TUBB3, GTF2H3, XPC, SLC7A8, SELP, CDKN1A, GBP5, PCOLCE, IFNA1, MAP4K1
Column: Table_1.xlsx-S2_Gene_sets-Unnamed_44
Caption: m6A-related hypoxia signature could be used to screen immunotherapy-sensitive patients. Details are provided in **Supplementary Table S1**  Click here for additional data file

Genes (17): RAB30, GPRC5B, LDHAL6B, GPR52, IL2RA, RGS2, IRF7, IFNA10, NDUFC1, SH3KBP1, CD84, CD4, GTF2H4, MT2A, CDKN1B, POPDC3, CCN1
Column: Table_1.xlsx-S2_Gene_sets-Unnamed_45
Caption: m6A-related hypoxia signature could be used to screen immunotherapy-sensitive patients. Details are provided in **Supplementary Table S1**  Click here for additional data file

Paper: PMC9253390 (part 1 of 2)
